Paper: PMC9929250 (part 1 of 2)
Gene lists read by software from the paper's tables and supplementary files (Rummagene). Names were converted to human gene symbols, whatever the organism studied; row order is not kept.

Column: 41467_2023_35797_MOESM5_ESM.xlsx-Data_S3C-TFs_annotation; 41467_2023_35797_MOESM8_ESM.xlsx-Data_S6A-DGC_TF_Cluster_1; 41467_2023_35797_MOESM8_ESM.xlsx-Data_S6A-DGC_TF_Cluster_2; 41467_2023_35797_MOESM8_ESM.xlsx-Data_S6A-IGC_TF_Cluster_1; 41467_2023_35797_MOESM8_ESM.xlsx-Data_S6A-IGC_TF_Cluster_2; and 2 more
Caption: ratio of tumor to NAT (T/NAT) > 2 or <0.5, Fig. 1b, Supplementary Data **3a–c**  Supplementary Data 3
Genes (597): ADNP, AEBP1, AFF1, AFF4, AHCTF1, AHR, AHRR, ALX1, ALX4, ARID1A, ARID1B, ARID2, ARID3A, ARID3B, ARID4A, ARID4B, ARID5A, ARID5B, ARNT, ASCL2, ATF1, ATF2, ATF7, ATOH1, BACC1, BACH1, BARHL1, BARX1, BARX2, BATF, BATF2, BATF3, BAZ2A, BAZ2B, BBX, BCL11A, BCL11B, BCLAF1, BHLHA15, BHLHE40, BHLHE41, BMAL1, BMAL2, BPTF, BZW1, CASZ1, CBFB, CBX2, CC2D1A, CDC5L, CDX1, CDX2, CEBPA, CEBPB, CEBPD, CEBPG, CEBPZ, CENPA, CHD6, CHD7, CIZ1, CLOCK, CREB1, CREB3L1, CREB3L2, CREB3L3, CREBL2, CREBRF, CREBZF, CREM, CSDE1, CTCF, CTNNB1, CUX1, CUX2, DACH1, DEAF1, DLX1, DLX2, DLX3, DLX4, DLX5, DLX6, DMAP1, DMTF1, DNAJC1, DNAJC2, DR1, DRAP1, E2F1, E2F2, E2F3, E2F4, E2F5, E2F6, E2F8, EHF, ELF1, ELF2, ELF3, ELF4, ELK1, ELK3, ELK4, EMX1, EOMES, EP400, ERF, ERG, ESRRA, ESRRB, ESRRG, ETS1, ETS2, ETV3, ETV4, ETV6, EZH1, EZH2, FEV, FLI1, FOS, FOSB, FOSL2, FOXA1, FOXA2, FOXA3, FOXC1, FOXC2, FOXD2, FOXD3, FOXF1, FOXF2, FOXJ2, FOXJ3, FOXK1, FOXK2, FOXL2, FOXN3, FOXO1, FOXO3, FOXO4, FOXO6, FOXP1, FOXP2, FOXP3, FOXP4, FOXQ1, GABPA, GABPB1, GABPB2, GATA4, GATA5, GATA6, GATAD1, GATAD2A, GATAD2B, GMEB1, GMEB2, GON4L, GRHL1, GRHL2, GTF2I, GTF2IRD1, HBP1, HES1, HIC1, HIF1A, HIVEP2, HMBOX1, HMG20A, HMG20B, HMGA1, HMGA2, HMGB1, HMGB2, HMGB3, HMGN1, HMGN2, HMGN4, HMGXB4, HMX3, HNF1A, HNF1B, HNF4A, HNF4G, HOXA10, HOXA11, HOXA13, HOXA3, HOXA4, HOXA5, HOXA9, HOXB13, HOXB3, HOXB4, HOXB5, HOXB6, HOXB7, HOXB8, HOXB9, HOXC10, HOXC11, HOXC12, HOXC4, HOXC6, HOXC8, HOXC9, HOXD10, HOXD11, HOXD13, HOXD3, HOXD4, HOXD8, HOXD9, HSF1, HSF2, IKZF1, IKZF3, IRF1, IRF2, IRF4, IRF5, IRF6, IRF7, IRF8, IRF9, IRX2, IRX5, ISL1, JUN, JUNB, JUND, KHSRP, KLF16, KLF3, KLF4, KLF5, KMT2C, L3MBTL3, LCOR, LCORL, LEF1, LIN28B, LRRFIP1, LRRFIP2, LTF, LYAR, MAFB, MAFF, MAFG, MAFK, MAX, MAZ, MBD1, MBD2, MBD3, MBD4, MECOM, MECP2, MEF2A, MEF2B, MEF2C, MEF2D, MEIS1, MEIS2, MEIS3, MEOX1, MEOX2, MGA, MIDEAS, MITF, MLX, MLXIP, MLXIPL, MNT, MNX1, MRPL28, MSC, MSX1, MSX2, MTA1, MTA2, MTA3, MXD1, MXD4, MXI1, MYB, MYBL1, MYBL2, MYC, MYCN, MYEF2, MYRF, NAB1, NAB2, NCOR1, NCOR2, NFAT5, NFATC1, NFATC2, NFATC3, NFATC4, NFE2, NFE2L2, NFIA, NFIB, NFIC, NFIL3, NFIX, NFKB1, NFKB2, NFRKB, NFXL1, NFYA, NFYB, NFYC, NHLH2, NKRF, NKX2-1, NKX2-2, NKX2-3, NKX2-4, NKX2-8, NKX6-2, NKX6-3, NME2, NOC3L, NOC4L, NOTCH1, NOTCH2, NOTCH3, NPAS2, NR1I2, NR2C1, NR2C2, NR2F1, NR2F2, NR2F6, NR3C1, NR4A1, NR4A2, NR4A3, NRF1, ONECUT1, ONECUT2, ONECUT3, OTX1, OVOL2, PARP12, PATZ1, PAX5, PAX6, PAX9, PAXBP1, PBRM1, PBX1, PBX2, PBX3, PDS5B, PDX1, PHB1, PHOX2B, PIAS1, PIAS2, PIAS4, PITX1, PKNOX1, PKNOX2, PLSCR1, POGK, POU2F1, POU2F2, POU2F3, POU3F2, PPARD, PPARG, PRDM10, PRDM11, PRDM16, PREB, PROX1, PRR12, PRRX1, PRRX2, PURA, PURB, PURG, RARA, RARB, RARG, RB1, RBCK1, RBL1, RBL2, RBPJ, RCOR1, RCOR2, RCOR3, REL, RELA, RELB, REPIN1, RFX1, RFX2, RFX3, RFX5, RFX7, RFXANK, RLF, RREB1, RUNX1, RUNX2, RUNX3, RXRA, RXRB, RXRG, SALL4, SATB1, SATB2, SFPQ, SIM1, SIM2, SIX1, SIX3, SIX4, SKI, SKIL, SMAD2, SMAD3, SMAD4, SMAD5, SMARCA1, SMARCA5, SMARCAL1, SMARCC1, SMARCC2, SMARCE1, SOX1, SOX10, SOX11, SOX12, SOX13, SOX15, SOX17, SOX18, SOX2, SOX21, SOX3, SOX4, SOX5, SOX6, SOX7, SOX8, SOX9, SP1, SP100, SP140, SP140L, SP2, SP3, SPDEF, SPI1, SREBF2, SRF, SSRP1, STAT1, STAT2, STAT3, STAT5A, STAT5B, STAT6, SUB1, TADA2A, TADA2B, TAX1BP1, TBP, TBX2, TBX21, TBX3, TCF12, TCF20, TCF21, TCF25, TCF3, TCF4, TCF7, TCF7L1, TCF7L2, TEAD1, TEAD2, TEAD3, TEAD4, TERF2, TERF2IP, TFAM, TFAP2A, TFAP2B, TFAP2C, TFAP2E, TFAP4, TFB1M, TFCP2, TFCP2L1, TFDP1, TFDP2, TFE3, TFEB, TFEC, TGIF1, TGIF2, TGIF2LX, TGIF2LY, THAP11, THRA, THRB, THYN1, TLX1, TOX, TOX2, TOX3, TOX4, TP53, TP63, TP73, TRPS1, TSC22D1, TSC22D3, TSHZ2, TTF1, TWIST1, TWIST2, UBP1, UBTF, USF1, USF2, VDR, VEZF1, WIZ, XBP1, YBX1, YBX2, YBX3, YEATS4, YY1, YY2, ZBED1, ZBTB11, ZBTB20, ZBTB35, ZEB2, ZFHX3, ZFHX4, ZFP36L2, ZFP42, ZFP91, ZFPM1, ZFTA, ZFX, ZHX1, ZHX2, ZKSCAN1, ZNF143, ZNF148, ZNF195, ZNF207, ZNF22, ZNF236, ZNF24, ZNF280C, ZNF281, ZNF292, ZNF316, ZNF318, ZNF319, ZNF326, ZNF362, ZNF384, ZNF462, ZNF468, ZNF492, ZNF512, ZNF512B, ZNF574, ZNF581, ZNF592, ZNF629, ZNF644, ZNF653, ZNF687, ZNF740, ZNF768, ZNF787, ZNF800, ZNF808, ZNFX1, ZZZ3

Column: 41467_2023_35797_MOESM11_ESM.xlsx-Fig_2g-Gene
Genes (14): AP3B1, APPL2, ARRB2, CD14, FLOT2, IFI35, IRAK3, LTF, MAP3K7, PIK3AP1, RIPK2, RTN4, TNIP2, TRAF6

Column: 41467_2023_35797_MOESM11_ESM.xlsx-Fig_4h-Kinase
Genes (7): CDK1, CDK2, CDK5, CDK7, CSNK2A1, MAPK1, MAPK3

Column: 41467_2023_35797_MOESM11_ESM.xlsx-Fig_5h-Kinase; 41467_2023_35797_MOESM8_ESM.xlsx-Data_S6C-Kinases
Caption: master TFs in each TF activity-based subtype (Fig. 5c, Supplementary Fig. 8c–e, Supplementary Data **6a**)  Supplementary Data 6
Genes (30): AKT3, ATM, ATR, CAMK2D, CDK2, CDK5, CDK9, CHEK1, DYRK1A, IKBKE, MAP2K6, MAP3K2, MAPK8, PAK4, PIM2, PRKAA2, PRKACA, PRKCA, PRKCB, PRKCD, PRKCE, PRKCG, PRKCH, PRKCQ, RET, RPS6KA1, RPS6KA3, RPS6KB1, RPS6KB2, SGK1

Column: 41467_2023_35797_MOESM11_ESM.xlsx-s-Fig_4d-Unnamed_0; 41467_2023_35797_MOESM11_ESM.xlsx-s-Fig_4e-Protein
Genes (11): CCDC124, DYNLT1, GALNT3, MAP7, MINK1, NGEF, PKP4, PYCR1, RHBDL2, THG1L, TRMT10C

Column: 41467_2023_35797_MOESM11_ESM.xlsx-s-Fig_11e-TFREsample
Genes (26): ARG1, ATP8A1, CAMP, CD27, CD276, CEACAM1, CEACAM8, FCGR1A, GZMK, HLA-A, HLA-DQB1, ICOSLG, IL16, IL18, ITGAL, LGALS3, MPO, MYO1E, PRTN3, PVR, SIRPA, SOD2, STING1, TGFB1I1, TGFBI, VNN2

Column: 41467_2023_35797_MOESM8_ESM.xlsx-Data_S6A-Unnamed_7
Caption: master TFs in each TF activity-based subtype (Fig. 5c, Supplementary Fig. 8c–e, Supplementary Data **6a**)  Supplementary Data 6
Genes (759): ABT1, ADAR, ADNP2, AEBP1, AEBP2, AHR, AHRR, AIRE, AKNA, ALX4, ANKRD1, APEX1, APP, AR, ARHGAP35, ARID5A, ARNT, ARNT2, ARX, ASCL1, ASCL2, ASH2L, ATF3, ATF4, ATF5, ATOH1, ATXN1, ATXN1L, BACH2, BAHD1, BANP, BARX2, BASP1, BATF, BATF2, BATF3, BBX, BCL3, BCL6, BCL6B, BCLAF1, BCOR, BHLHA15, BHLHE40, BLM, BMAL1, BMAL2, BMI1, BNC2, BRCA1, BRCA2, BRIP1, C1D, CALCOCO1, CAMTA1, CAMTA2, CARHSP1, CASZ1, CBX2, CC2D1A, CDC5L, CDK5RAP2, CDK9, CDKN2A, CDX1, CDX2, CDX4, CEBPA, CEBPD, CERS2, CERS4, CERS6, CGGBP1, CHD1, CHURC1, CIITA, CITED1, CREB3, CREB3L1, CREB3L2, CREB3L3, CREB3L4, CREB5, CREBL2, CRX, CRY1, CSDC2, CSDE1, CSRNP1, CSRNP2, CSRNP3, CUX1, CUX2, DACH1, DACH2, DBP, DDX1, DDX20, DDX41, DEAF1, DEDD, DEDD2, DHX33, DLX1, DLX2, DLX3, DLX5, DLX6, DMRT1, DMRTA1, DMRTA2, DNAJB6, DNAJC2, DNMT1, DNMT3A, E2F1, E2F2, E2F3, E2F6, E2F7, E2F8, EBF1, EBF2, EBF3, EGR1, EGR2, EGR3, EHF, ELF1, ELF3, ELF5, ELK3, ELOA, EMX1, EN1, EOMES, EPAS1, ERG, ESR1, ESRRA, ESRRG, ESX1, ETS1, ETS2, ETV1, ETV3, ETV4, ETV5, ETV6, EZH2, FEZF2, FIGLA, FLI1, FOS, FOSB, FOSL1, FOXA1, FOXA2, FOXA3, FOXC1, FOXC2, FOXD1, FOXD2, FOXD3, FOXF1, FOXF2, FOXG1, FOXH1, FOXI1, FOXJ1, FOXJ2, FOXJ3, FOXM1, FOXN1, FOXN3, FOXO1, FOXO3, FOXO4, FOXP1, FOXP2, FOXP3, FOXQ1, FOXS1, FUBP3, GABPB1, GATA1, GATA2, GATA3, GATA4, GATA5, GATA6, GATAD1, GBX2, GCM1, GFI1, GFI1B, GLI1, GLI2, GLI3, GLIS2, GPBP1L1, GRHL1, GRHL2, GRHL3, GTF2E1, GTF2E2, GTF2F1, GTF2F2, GTF2H5, GTF2I, GTF2IRD1, GTF3A, GZF1, HAND2, HBP1, HDAC1, HDAC2, HDAC3, HDAC4, HDGF, HELLS, HES1, HES2, HES5, HES6, HESX1, HEY2, HEYL, HHEX, HIC1, HIC2, HIF3A, HIVEP2, HLF, HLX, HMGA2, HMGB1, HMGB2, HMGN3, HMX2, HMX3, HNF1A, HNF4A, HNF4G, HOPX, HOXA10, HOXA11, HOXA13, HOXA2, HOXA3, HOXA4, HOXA5, HOXA7, HOXA9, HOXB13, HOXB2, HOXB3, HOXB4, HOXB5, HOXB6, HOXB9, HOXC10, HOXC13, HOXC4, HOXC5, HOXC6, HOXC8, HOXC9, HOXD10, HOXD11, HOXD12, HOXD13, HOXD3, HOXD4, HOXD8, HOXD9, HR, IFT57, IKZF1, IKZF2, IKZF3, IKZF4, ILF2, ILF3, ING2, IRF1, IRF2, IRF3, IRF4, IRF5, IRF6, IRF7, IRF8, IRF9, IRX1, IRX2, IRX3, IRX4, IRX5, ISL1, ISX, JARID2, JDP2, JUN, KCNIP3, KDM1A, KDM3A, KHSRP, KLF1, KLF11, KLF12, KLF13, KLF16, KLF2, KLF4, KLF5, KLF6, KLF9, KMT2A, LBX1, LBX2, LCOR, LEF1, LHX1, LHX2, LHX5, LHX6, LHX8, LHX9, LIN28A, LMO2, LMO4, LRPPRC, LRRFIP1, LYL1, MAEL, MAF, MAF1, MAFB, MAFF, MAFG, MAFK, MAX, MBD1, MCM8, MECOM, MED26, MED6, MEF2A, MEF2C, MEIS1, MEIS2, MEIS3, MEOX1, MEOX2, MESP1, MESP2, MITF, MKX, MLX, MLXIP, MLXIPL, MNX1, MSL3, MSX2, MTERF2, MTF1, MTOR, MUC1, MXD3, MXD4, MXI1, MYBBP1A, MYBL1, MYBL2, MYC, MYCL, MYCN, MYF5, MYF6, MYOCD, MYOD1, MYOG, MYT1, MYT1L, NACA, NANOG, NAT14, NCOA1, NCOA3, NDN, NEUROD1, NEUROD2, NEUROD6, NEUROG2, NEUROG3, NFATC1, NFATC2, NFATC4, NFE2, NFE2L1, NFE2L2, NFE2L3, NFIA, NFIC, NFIX, NFKB1, NFKB2, NFX1, NKRF, NKX1-2, NKX2-1, NKX2-2, NKX2-3, NKX2-5, NKX3-1, NKX6-1, NKX6-3, NLRC5, NOBOX, NOLC1, NONO, NOSTRIN, NOTCH1, NPAS1, NPAS2, NPAS3, NPAS4, NPM1, NR0B1, NR0B2, NR1D1, NR1D2, NR1H2, NR1H3, NR1H4, NR1I2, NR1I3, NR2E1, NR2E3, NR2F1, NR2F2, NR2F6, NR3C2, NR4A1, NR4A2, NR5A1, NR5A2, NRF1, NSD2, OLIG1, OLIG2, ONECUT1, ONECUT2, OSR2, OTX1, OTX2, OVOL1, OVOL2, PA2G4, PATZ1, PAX5, PAX6, PAX7, PAX8, PAX9, PBX1, PBX2, PCGF6, PCNA, PDX1, PGR, PHF20, PHF5A, PHOX2A, PHTF1, PHTF2, PIAS2, PITX1, PITX2, PITX3, PKNOX2, PLAG1, PLAGL1, PLAGL2, PML, POU2AF1, POU2F1, POU2F2, POU3F1, POU3F2, POU3F3, POU3F4, POU4F1, POU4F2, POU5F1, PPARD, PPARG, PPARGC1A, PPP1R8, PRDM1, PRDM14, PRDM16, PRDM4, PRDM5, PRDM8, PRDX5, PROX1, PRRX1, PRRX2, PSIP1, PSMC3IP, PTF1A, PTGES2, PURA, PUS1, RARG, RAX, RB1, RBBP8, RBCK1, RBMXL1, RBPJ, RBPJL, RCOR1, RCOR2, RCOR3, REL, RELA, RELB, REST, RFC1, RFX1, RFX3, RFX4, RFX8, RFXANK, RFXAP, RIGI, RNF10, RNF4, RNF6, RORA, RREB1, RTF1, RUNX1, RUNX2, RUNX3, RUVBL2, RXRA, RXRG, RYBP, SALL1, SALL2, SALL3, SALL4, SAP30, SAP30L, SARNP, SATB1, SATB2, SCML4, SCRT1, SCX, SET, SFPQ, SHOX2, SIM1, SIM2, SIN3A, SIX1, SIX4, SIX5, SMAD1, SMAD3, SMAD4, SMAD6, SMARCA1, SMARCA2, SMARCA4, SMARCA5, SMARCC1, SMARCC2, SMARCE1, SMYD1, SNAI1, SNAI2, SNAI3, SNAPC3, SNAPC4, SOD2, SOHLH1, SOHLH2, SOX11, SOX12, SOX13, SOX15, SOX17, SOX18, SOX2, SOX21, SOX3, SOX4, SOX5, SOX6, SOX7, SOX8, SOX9, SP100, SP110, SP4, SP5, SP8, SPATA24, SPDEF, SPHK1, SPI1, SPIC, SREBF1, SRF, SRRT, SS18L1, SSBP3, SSRP1, ST18, STAT1, STAT3, STAT4, STAT5A, STAT6, SUB1, SUZ12, TADA2A, TAF1, TAF12, TAF1A, TAF1B, TAF1D, TAF2, TAF4, TAF5, TAF6L, TAF7, TAF9, TAF9B, TAL1, TAL2, TARDBP, TBP, TBR1, TBX1, TBX15, TBX18, TBX2, TBX20, TBX21, TBX22, TBX3, TBX4, TBX5, TBX6, TCEA1, TCF15, TCF21, TCF4, TCF7, TCF7L1, TCF7L2, TCFL5, TEAD1, TEAD2, TEAD3, TEAD4, TEF, TET1, TFAM, TFAP2A, TFAP2C, TFAP2D, TFAP2E, TFAP4, TFCP2, TFCP2L1, TFDP1, TFDP2, TFE3, TFEC, TFIP11, TGIF1, TGIF2, THAP1, TMPO, TNF, TNFAIP3, TOP2A, TOPORS, TOX3, TP53, TRIM16, TRIM27, TRIM28, TSHZ1, TSHZ2, TSHZ3, TTF2, TWIST1, TWIST2, TXK, UHRF1, VDR, WNT11, WNT5A, XBP1, XRCC5, XRCC6, YAP1, YBX2, YBX3, ZBTB10, ZBTB14, ZBTB16, ZBTB17, ZBTB20, ZBTB32, ZBTB44, ZBTB7A, ZBTB8A, ZEB1, ZEB2, ZFAT, ZFHX3, ZFP2, ZFP28, ZFP3, ZFP30, ZFP36, ZFP37, ZFP41, ZFP42, ZFP57, ZFP90, ZFPM1, ZFPM2, ZHX2, ZHX3, ZIC1, ZIC3, ZIK1, ZKSCAN1, ZNF148, ZNF219, ZNF235, ZNF250, ZNF276, ZNF394, ZNF423, ZNF496, ZNF750, ZSCAN10

Column: 41467_2023_35797_MOESM8_ESM.xlsx-Data_S6A-Unnamed_20
Caption: master TFs in each TF activity-based subtype (Fig. 5c, Supplementary Fig. 8c–e, Supplementary Data **6a**)  Supplementary Data 6
Genes (574): ABT1, ADAR, ADNP2, AEBP1, AEBP2, AHRR, AIRE, AKNA, ALX4, ANKRD1, APP, AR, ARHGAP35, ARID5A, ARNT2, ARX, ASCL1, ASCL2, ASH2L, ATF3, ATF5, ATOH1, BACH2, BAHD1, BANP, BARX2, BASP1, BATF, BATF2, BATF3, BCL3, BCL6, BCOR, BHLHA15, BHLHE40, BLM, BMAL1, BMAL2, BRCA1, BRIP1, CALCOCO1, CAMTA1, CASZ1, CDK9, CDX1, CDX2, CDX4, CEBPA, CEBPD, CERS2, CERS4, CERS6, CHD1, CIITA, CREB3L1, CREB3L2, CREB3L3, CREB3L4, CREB5, CRX, CSDE1, CSRNP1, CSRNP3, CUX1, DACH1, DACH2, DBX1, DDX41, DEDD2, DHX33, DLX1, DLX2, DLX3, DLX5, DMRTA1, DNMT1, DNMT3A, E2F1, E2F2, E2F3, E2F6, E2F7, E2F8, EBF1, EBF2, EBF3, EGR1, EGR2, EGR3, EHF, ELF1, ELF3, ELF5, ELK3, EMX1, EN1, EN2, EOMES, EPAS1, ERG, ESR1, ESRRA, ESRRG, ESX1, ETS1, ETV1, ETV3, ETV4, ETV5, ETV6, EZH2, FEV, FIGLA, FLI1, FOS, FOSB, FOSL1, FOSL2, FOXA1, FOXA2, FOXA3, FOXC1, FOXC2, FOXD1, FOXD2, FOXD3, FOXF1, FOXF2, FOXG1, FOXH1, FOXI1, FOXJ1, FOXJ2, FOXN1, FOXN3, FOXO1, FOXO3, FOXO4, FOXP1, FOXP3, FOXQ1, FOXS1, GATA1, GATA2, GATA3, GATA4, GATA5, GATA6, GATAD1, GBX2, GCM1, GFI1, GFI1B, GLI1, GLI2, GLI3, GMEB1, GRHL1, GRHL2, GRHL3, GTF2H5, GTF2IRD1, GZF1, HAND2, HDAC1, HDAC3, HDAC4, HELLS, HES1, HES2, HES6, HEY1, HEY2, HEYL, HHEX, HIC1, HIC2, HIF3A, HIVEP2, HLF, HLX, HMGB2, HMGN3, HMX2, HMX3, HNF1A, HNF4A, HNF4G, HOPX, HOXA10, HOXA11, HOXA13, HOXA2, HOXA3, HOXA5, HOXA7, HOXA9, HOXB13, HOXB2, HOXB3, HOXB4, HOXB5, HOXB6, HOXB9, HOXC10, HOXC13, HOXC4, HOXC5, HOXC6, HOXC8, HOXC9, HOXD10, HOXD11, HOXD12, HOXD13, HOXD3, HOXD4, HOXD8, HOXD9, HR, IKZF1, IKZF3, IKZF4, IRF1, IRF2, IRF3, IRF4, IRF5, IRF6, IRF7, IRF8, IRF9, IRX1, IRX2, IRX3, IRX4, IRX5, ISL1, ISX, JARID2, JDP2, JUN, KDM1A, KLF1, KLF11, KLF12, KLF13, KLF2, KLF4, KLF5, KLF6, KMT2A, LBX1, LBX2, LEF1, LHX1, LHX6, LHX8, LIN28A, LMO2, LMO4, LMX1A, LRPPRC, LRRFIP1, LYL1, MAF, MAF1, MAFB, MAFF, MAFG, MBD1, MCM8, MECOM, MEF2A, MEF2C, MEIS1, MEIS2, MEOX1, MEOX2, MITF, MKX, MLX, MLXIP, MLXIPL, MNX1, MSL3, MSX2, MTERF2, MTF1, MTOR, MUC1, MXD4, MXI1, MYBL2, MYCL, MYCN, MYF5, MYF6, MYOCD, MYOD1, MYOG, MYT1, NANOG, NCOA1, NCOA2, NCOA3, NDN, NEUROD1, NEUROG3, NFATC1, NFATC2, NFATC4, NFE2, NFE2L1, NFE2L2, NFE2L3, NFIC, NFIX, NFKB1, NFKB2, NFX1, NKRF, NKX2-1, NKX2-2, NKX2-3, NKX2-5, NKX6-1, NLRC5, NOBOX, NOLC1, NOSTRIN, NOTCH1, NPAS2, NPAS3, NPAS4, NR0B1, NR0B2, NR1H3, NR1H4, NR1I2, NR1I3, NR2E1, NR2E3, NR2F2, NR2F6, NR3C2, NR5A2, OLIG1, OLIG2, ONECUT1, ONECUT2, OSR2, OTX1, OTX2, OVOL1, OVOL2, PA2G4, PATZ1, PAX5, PAX6, PAX7, PAX8, PBX1, PBX3, PCNA, PDX1, PGR, PHF5A, PHOX2A, PHTF2, PIAS2, PITX1, PITX2, PITX3, PKNOX2, PLAGL1, PML, POU2AF1, POU2F2, POU3F1, POU3F2, POU3F3, POU3F4, POU4F1, POU4F2, POU5F1, PPARG, PPARGC1A, PPP1R8, PRDM1, PRDM14, PRDM16, PRDM4, PRDM5, PRDM8, PRDX5, PROX1, PRRX1, PRRX2, PSIP1, PTF1A, PTGES2, PURA, RARG, RAX, RBCK1, RBMXL1, RBPJ, RBPJL, RCOR3, REL, RELA, RELB, REST, RFC1, RFX3, RFX4, RFXANK, RIGI, RORA, RORC, RREB1, RTF1, RUNX1, RUNX2, RUNX3, RUVBL2, RXRA, RXRG, SALL1, SALL2, SALL3, SALL4, SAP30, SATB1, SATB2, SCML4, SET, SFPQ, SHOX2, SIM1, SIM2, SIN3A, SIX1, SIX5, SMAD1, SMAD3, SMAD4, SMARCA1, SMARCA2, SMARCC1, SMARCE1, SMYD1, SNAI1, SNAI2, SNAI3, SNAPC4, SOD2, SOHLH1, SOX13, SOX15, SOX17, SOX18, SOX2, SOX5, SOX6, SOX7, SOX8, SOX9, SP100, SP110, SP5, SPDEF, SPHK1, SPI1, SPIC, SREBF1, SRF, SS18L1, SSBP3, SSRP1, ST18, STAT1, STAT3, STAT4, STAT5A, SUB1, TAF12, TAF1D, TAF2, TAF4, TAF7, TAF9, TAL1, TAL2, TARDBP, TBX1, TBX15, TBX18, TBX2, TBX20, TBX21, TBX22, TBX3, TBX4, TBX5, TBX6, TCEA2, TCF15, TCF21, TCF4, TCF7, TCF7L1, TCF7L2, TCFL5, TEAD1, TEAD2, TEAD3, TEAD4, TET1, TFAM, TFAP2A, TFAP2C, TFAP2E, TFCP2, TFCP2L1, TFDP1, TFE3, TFEC, TGIF2, TMPO, TNF, TNFAIP3, TOX3, TRIM16, TRIM27, TRIM28, TSHZ1, TSHZ3, TTF2, TWIST1, TWIST2, TXK, UHRF1, VDR, WNT11, WNT5A, XBP1, XRCC5, YAP1, YBX3, ZBTB10, ZBTB16, ZBTB32, ZBTB8A, ZEB1, ZEB2, ZFHX3, ZFP3, ZFP30, ZFP36, ZFP37, ZFP42, ZFPM1, ZFPM2, ZHX3, ZIC1, ZIC3, ZNF276, ZNF394, ZNF423, ZNF496, ZNF750, ZSCAN10

Column: 41467_2023_35797_MOESM8_ESM.xlsx-Data_S6A-DGC
Caption: master TFs in each TF activity-based subtype (Fig. 5c, Supplementary Fig. 8c–e, Supplementary Data **6a**)  Supplementary Data 6
Genes (534): ADNP, AEBP1, AHCTF1, AHR, AHRR, ALX1, ALX4, ARID1A, ARID1B, ARID2, ARID3A, ARID3B, ARID5A, ARID5B, ARNT, ASCL2, ATF1, ATF2, ATF7, ATOH1, BACC1, BACH1, BARHL1, BARX1, BARX2, BATF, BATF2, BAZ2A, BAZ2B, BBX, BCL11B, BCLAF1, BHLHA15, BHLHE40, BHLHE41, BMAL1, BMAL2, BPTF, BZW1, CASZ1, CBFB, CC2D1A, CDC5L, CDX1, CDX2, CEBPA, CEBPB, CEBPD, CEBPG, CEBPZ, CENPA, CHD6, CHD7, CIZ1, CLOCK, CREB1, CREB3L1, CREB3L2, CREB3L3, CREBL2, CREBRF, CREBZF, CREM, CSDE1, CTCF, CTNNB1, CUX1, CUX2, DACH1, DEAF1, DLX2, DLX3, DLX4, DLX5, DLX6, DMAP1, DMTF1, DNAJC1, DNAJC2, DR1, DRAP1, E2F1, E2F2, E2F3, E2F4, E2F5, E2F6, E2F8, EHF, ELF1, ELF2, ELF3, ELF4, ELK1, ELK3, ELK4, EOMES, EP400, ERF, ERG, ESRRA, ESRRB, ESRRG, ETS1, ETS2, ETV3, ETV4, ETV6, EZH1, EZH2, FEV, FLI1, FOS, FOSL2, FOXA1, FOXA2, FOXA3, FOXC1, FOXC2, FOXD2, FOXD3, FOXF1, FOXF2, FOXJ2, FOXJ3, FOXK1, FOXK2, FOXL2, FOXN3, FOXO1, FOXO3, FOXO4, FOXO6, FOXP1, FOXP2, FOXP3, FOXP4, FOXQ1, GABPA, GABPB1, GABPB2, GATA4, GATA5, GATA6, GATAD1, GATAD2A, GATAD2B, GMEB1, GMEB2, GON4L, GRHL2, GTF2I, HBP1, HES1, HIC1, HIF1A, HIVEP2, HMBOX1, HMG20A, HMG20B, HMGA1, HMGA2, HMGB1, HMGB2, HMGB3, HMGN1, HMGXB4, HMX3, HNF1A, HNF1B, HNF4A, HNF4G, HOXA10, HOXA11, HOXA3, HOXA4, HOXA5, HOXA9, HOXB13, HOXB3, HOXB4, HOXB5, HOXB7, HOXB8, HOXB9, HOXC10, HOXC11, HOXC12, HOXC4, HOXC6, HOXC8, HOXC9, HOXD10, HOXD11, HOXD3, HOXD4, HOXD8, HOXD9, HSF1, HSF2, IKZF1, IKZF3, IRF1, IRF2, IRF4, IRF5, IRF6, IRF8, IRF9, IRX5, ISL1, JUN, JUNB, JUND, KHSRP, KLF16, KLF4, KLF5, KMT2C, L3MBTL3, LCOR, LCORL, LEF1, LIN28B, LRRFIP1, LRRFIP2, LTF, LYAR, MAFB, MAFF, MAFG, MAFK, MAX, MAZ, MBD1, MBD2, MBD3, MBD4, MECOM, MECP2, MEF2A, MEF2B, MEF2C, MEF2D, MEIS1, MEIS2, MEIS3, MEOX1, MEOX2, MGA, MIDEAS, MITF, MLX, MLXIP, MLXIPL, MNT, MNX1, MRPL28, MSC, MTA1, MTA2, MTA3, MXD1, MXD4, MXI1, MYB, MYBL1, MYBL2, MYC, MYEF2, MYRF, NAB1, NAB2, NCOR1, NFAT5, NFATC1, NFATC2, NFATC3, NFATC4, NFE2L2, NFIA, NFIB, NFIC, NFIL3, NFIX, NFKB1, NFKB2, NFRKB, NFXL1, NFYA, NFYB, NFYC, NHLH2, NKRF, NKX2-3, NKX6-2, NKX6-3, NME2, NOC3L, NOC4L, NOTCH1, NOTCH2, NOTCH3, NPAS2, NR1I2, NR2C1, NR2C2, NR2F1, NR2F2, NR2F6, NR3C1, NR4A1, NR4A2, NR4A3, NRF1, ONECUT1, ONECUT2, ONECUT3, OVOL2, PARP12, PAX5, PAX6, PAX9, PBRM1, PBX1, PBX2, PBX3, PDS5B, PDX1, PHB1, PHOX2B, PIAS1, PIAS4, PITX1, PKNOX1, PKNOX2, PLSCR1, POGK, POU2F1, POU2F2, POU2F3, PPARD, PPARG, PRDM10, PRDM11, PRDM16, PREB, PROX1, PRR12, PRRX1, PRRX2, PURA, PURB, PURG, RARA, RARB, RARG, RB1, RBL1, RBL2, RBPJ, RCOR1, RCOR2, RCOR3, REL, RELA, RELB, REPIN1, RFX1, RFX2, RFX3, RFX5, RFX7, RFXANK, RLF, RREB1, RUNX1, RUNX2, RUNX3, RXRA, RXRB, RXRG, SATB1, SATB2, SFPQ, SIM1, SIM2, SIX1, SIX3, SIX4, SKIL, SMAD2, SMAD3, SMAD4, SMARCA1, SMARCA5, SMARCAL1, SMARCC1, SMARCC2, SMARCE1, SOX1, SOX10, SOX11, SOX12, SOX13, SOX15, SOX17, SOX18, SOX2, SOX21, SOX3, SOX4, SOX8, SOX9, SP100, SP140, SP140L, SP2, SP3, SPDEF, SPI1, SREBF2, SRF, SSRP1, STAT1, STAT2, STAT3, STAT5A, STAT5B, STAT6, SUB1, TADA2B, TAX1BP1, TBP, TBX2, TBX21, TBX3, TCF12, TCF20, TCF21, TCF25, TCF3, TCF4, TCF7, TCF7L1, TCF7L2, TEAD1, TEAD2, TEAD3, TEAD4, TERF2, TERF2IP, TFAM, TFAP2A, TFAP2B, TFAP2C, TFAP2E, TFAP4, TFB1M, TFCP2, TFCP2L1, TFDP1, TFDP2, TFE3, TFEB, TFEC, TGIF1, TGIF2, TGIF2LX, THAP11, THRA, THRB, THYN1, TLX1, TOX, TOX2, TOX3, TOX4, TP53, TRPS1, TSHZ2, TTF1, TWIST1, TWIST2, UBP1, UBTF, USF1, USF2, VDR, VEZF1, WIZ, XBP1, YBX1, YBX2, YBX3, YEATS4, YY1, YY2, ZBED1, ZBTB11, ZBTB20, ZEB2, ZFHX3, ZFHX4, ZFP42, ZFP91, ZFPM1, ZFTA, ZFX, ZHX1, ZKSCAN1, ZNF143, ZNF148, ZNF207, ZNF22, ZNF24, ZNF280C, ZNF316, ZNF326, ZNF362, ZNF384, ZNF512, ZNF512B, ZNF574, ZNF581, ZNF592, ZNF644, ZNF653, ZNF687, ZNF740, ZNF768, ZNF787, ZNF800, ZNFX1

Column: 41467_2023_35797_MOESM8_ESM.xlsx-Data_S6A-Unnamed_40
Caption: master TFs in each TF activity-based subtype (Fig. 5c, Supplementary Fig. 8c–e, Supplementary Data **6a**)  Supplementary Data 6
Genes (56): ADAR, AHRR, AKNA, ARID5A, ATF3, BATF, BATF3, BCL3, CREB5, CSRNP1, ELK3, EOMES, FLI1, FOXP1, FOXP3, GFI1, GTF2IRD1, HHEX, IKZF1, IRF1, IRF3, IRF5, IRF7, IRF8, IRF9, KLF2, LYL1, MITF, NFATC1, NFE2, NFKB1, NFKB2, NLRC5, POU2AF1, POU2F2, RBCK1, RELA, RIGI, RUNX1, RUNX2, RUNX3, SP100, SPI1, SPIC, STAT1, STAT4, SUB1, TAL1, TBX21, TBX6, TFEC, TNF, TNFAIP3, TXK, ZEB2, ZFP36

Column: 41467_2023_35797_MOESM8_ESM.xlsx-Data_S6A-Unnamed_53
Caption: master TFs in each TF activity-based subtype (Fig. 5c, Supplementary Fig. 8c–e, Supplementary Data **6a**)  Supplementary Data 6
Genes (662): ABT1, ADAR, ADNP2, AEBP1, AEBP2, AHR, AHRR, AIRE, AKNA, ALX4, ANKRD1, APEX1, APP, AR, ARHGAP35, ARID5A, ARNT2, ARX, ASCL1, ASCL2, ASH2L, ATF3, ATF4, ATF5, ATOH1, ATXN1L, BACH2, BANP, BARX2, BASP1, BATF, BATF2, BBX, BCL3, BCL6, BCL6B, BCLAF1, BHLHA15, BLM, BMAL1, BMAL2, BMI1, BNC2, BRCA1, BRCA2, BRIP1, CALCOCO1, CAMTA2, CARHSP1, CASZ1, CBX2, CC2D1A, CDC5L, CDK5RAP2, CDK9, CDX1, CDX2, CDX4, CEBPA, CERS2, CERS4, CERS6, CGGBP1, CIITA, CITED1, CREB3, CREB3L1, CREB3L2, CREB3L3, CREB3L4, CREB5, CREBL2, CRX, CRY1, CSDC2, CSDE1, CSRNP1, CSRNP2, CSRNP3, CUX2, DACH2, DBP, DDX1, DDX20, DDX41, DEAF1, DEDD, DEDD2, DHX33, DLX1, DLX3, DLX5, DMRT1, DMRTA1, DMRTA2, DNAJB6, DNAJC2, DNMT1, DNMT3A, E2F1, E2F3, E2F6, E2F7, E2F8, EBF1, EBF2, EBF3, EGR2, EHF, ELF1, ELF3, ELF5, ELK3, ELOA, EMX1, EN1, EOMES, EPAS1, ESR1, ESRRA, ESRRG, ETS1, ETV1, ETV3, ETV4, ETV5, ETV6, EZH2, FEZF2, FIGLA, FLI1, FOS, FOSB, FOSL2, FOXA1, FOXA2, FOXA3, FOXC1, FOXC2, FOXD1, FOXD2, FOXD3, FOXG1, FOXI1, FOXJ1, FOXJ2, FOXJ3, FOXM1, FOXN1, FOXO1, FOXO3, FOXO4, FOXP1, FOXP2, FOXP3, FOXQ1, FOXS1, FUBP3, GABPB1, GATA1, GATA2, GATA3, GATA4, GATA5, GATA6, GATAD1, GBX2, GCM1, GFI1, GLI1, GLI2, GLI3, GLIS2, GRHL1, GRHL2, GRHL3, GTF2E1, GTF2E2, GTF2F1, GTF2F2, GTF2H5, GTF2I, GTF2IRD1, GTF3A, GZF1, HAND2, HDAC1, HDAC2, HDAC4, HDGF, HELLS, HES1, HES5, HES6, HESX1, HEY1, HEY2, HEYL, HHEX, HIC1, HIC2, HIF3A, HIVEP2, HLX, HMGA2, HMGB1, HMGB2, HMGN3, HMX2, HMX3, HNF1A, HNF4A, HNF4G, HOPX, HOXA10, HOXA11, HOXA13, HOXA2, HOXA3, HOXA5, HOXA7, HOXA9, HOXB13, HOXB2, HOXB3, HOXB5, HOXB6, HOXB9, HOXC10, HOXC13, HOXC4, HOXC5, HOXC6, HOXC8, HOXD10, HOXD11, HOXD12, HOXD13, HOXD4, HOXD8, HOXD9, HR, IKZF1, IKZF3, IKZF4, ILF2, ILF3, ING2, IRF1, IRF2, IRF3, IRF4, IRF5, IRF6, IRF7, IRF8, IRF9, IRX1, IRX2, IRX3, IRX4, IRX5, ISL1, ISX, JARID2, JDP2, JUN, KCNIP3, KDM1A, KDM3A, KHSRP, KLF1, KLF12, KLF13, KLF16, KLF2, KLF4, KLF5, KLF6, KMT2A, LBX1, LBX2, LEF1, LHX1, LHX5, LHX8, LIN28A, LMO2, LMO4, LRPPRC, LRRFIP1, LYL1, MAEL, MAF, MAFB, MAFF, MAFK, MAX, MBD1, MCM8, MECOM, MED26, MED6, MEF2A, MEF2C, MEIS2, MEOX1, MEOX2, MITF, MLX, MLXIP, MLXIPL, MNX1, MSX2, MTA3, MTERF2, MTF1, MUC1, MXD3, MXD4, MXI1, MYBBP1A, MYBL1, MYBL2, MYC, MYCL, MYCN, MYF5, MYF6, MYOCD, MYOD1, MYOG, MYT1, MYT1L, NACA, NANOG, NAT14, NCOA1, NCOA2, NDN, NEUROD1, NEUROD2, NEUROD6, NEUROG2, NEUROG3, NFATC1, NFATC2, NFATC4, NFE2, NFE2L1, NFE2L2, NFE2L3, NFIC, NFIX, NFKB1, NFKB2, NFX1, NKRF, NKX1-2, NKX2-2, NKX2-3, NKX2-5, NKX3-1, NKX6-1, NKX6-3, NLRC5, NOBOX, NOLC1, NONO, NOSTRIN, NOTCH1, NPAS2, NPAS3, NPAS4, NPM1, NR0B1, NR0B2, NR1D1, NR1D2, NR1H3, NR1H4, NR1I2, NR1I3, NR2E1, NR2E3, NR2F2, NR2F6, NR3C2, NR4A1, NR5A1, NRF1, NSD2, OLIG1, OLIG2, ONECUT1, ONECUT2, OSR2, OTX1, OTX2, OVOL1, OVOL2, PA2G4, PATZ1, PAX5, PAX6, PAX7, PAX8, PBX2, PCGF6, PCNA, PDX1, PGR, PHF5A, PHOX2A, PHTF1, PHTF2, PIAS2, PITX1, PITX2, PITX3, PKNOX2, PLAG1, PLAGL1, PLAGL2, PML, POU2AF1, POU2F1, POU2F2, POU3F1, POU3F2, POU3F3, POU3F4, POU4F1, POU4F2, POU5F1, PPARD, PPARG, PPARGC1A, PPP1R8, PRDM14, PRDM16, PRDM4, PRDM5, PRDM8, PRDX5, PROX1, PRRX1, PRRX2, PSIP1, PSMC3IP, PTF1A, PTGES2, PURA, PUS1, RARG, RAX, RBBP8, RBCK1, RBMXL1, RBPJ, RCOR1, RCOR3, REL, RELA, RELB, REST, RFC1, RFX1, RFX3, RFXANK, RIGI, RNF4, RNF6, RORA, RREB1, RTF1, RUNX1, RUNX2, RUNX3, RUVBL2, RXRG, RYBP, SALL1, SALL2, SALL3, SALL4, SAP30, SARNP, SATB2, SCML4, SCX, SET, SFPQ, SHOX2, SIM1, SIM2, SIN3A, SIX1, SIX4, SIX5, SMAD1, SMAD3, SMAD4, SMARCA1, SMARCA2, SMARCA4, SMARCA5, SMARCAL1, SMARCC1, SMARCC2, SMARCE1, SMYD1, SNAI1, SNAI2, SNAI3, SNAPC4, SOD2, SOHLH1, SOHLH2, SOX10, SOX11, SOX12, SOX13, SOX15, SOX17, SOX18, SOX2, SOX21, SOX4, SOX5, SOX6, SOX7, SOX8, SOX9, SP100, SP110, SP5, SP8, SPATA24, SPDEF, SPHK1, SPIC, SREBF1, SRF, SRRT, SS18L1, SSRP1, ST18, STAT1, STAT3, STAT4, STAT5A, SUB1, SUZ12, TADA2A, TAF1, TAF1A, TAF1B, TAF1D, TAF2, TAF4, TAF5, TAF6L, TAF9, TAL1, TAL2, TARDBP, TBP, TBR1, TBX1, TBX15, TBX18, TBX2, TBX20, TBX21, TBX3, TBX4, TBX5, TBX6, TCEA1, TCEA2, TCF15, TCF4, TCF7, TCF7L1, TCFL5, TEAD1, TEAD2, TEAD3, TEF, TET1, TFAM, TFAP2A, TFAP2C, TFAP2E, TFAP4, TFCP2, TFCP2L1, TFDP1, TFE3, TFEC, TFIP11, TGIF1, TGIF2, THAP1, TMPO, TNFAIP3, TOP2A, TOPORS, TP53, TRIM16, TRIM27, TRIM28, TSHZ2, TSHZ3, TTF2, TWIST1, TWIST2, TXK, UHRF1, VDR, WNT11, WNT5A, XBP1, XRCC5, XRCC6, YAP1, YBX2, YBX3, ZBTB14, ZBTB16, ZBTB17, ZBTB20, ZBTB32, ZBTB44, ZBTB7A, ZBTB8A, ZEB1, ZEB2, ZFAT, ZFHX3, ZFP28, ZFP3, ZFP30, ZFP37, ZFP41, ZFP42, ZFPM1, ZFPM2, ZHX2, ZHX3, ZIC1, ZIC3, ZIK1, ZKSCAN1, ZNF219, ZNF250, ZNF394, ZNF423, ZNF496, ZNF750, ZSCAN10
